Gene lists read by software from the paper's tables and supplementary files (Rummagene). Names were converted to human gene symbols, whatever the organism studied; row order is not kept.

Genes (11): CCN2 YWHAZ COL4A1 SMAD3 SMAD2 SERPINE1 COL3A1 COL1A1 ACTA2 YAP1 PLOD2
Column: 41598_2022_Article_18116.nxml--Gene
Caption: decreasing levels can be observed. Detailed foldchanges in gene expression are presented in Table **3**  Fold-changes in mRNA gene expression between control (DMSO) and VP-treated cells. Ratio of gene expression decrease after 48 h treatment with DMSO vs VP. ↓: Indicates decrease. @ Indicates that the decrease is statistically non-significant, although a trend is present− TGF-β1COL1A1COL3A1COL4A1ACTA2PLOD2FN1EDAYAP1CCN2SERPINE1

Genes (8): ACTA2 COL1A1 YAP1 COL4A1 SERPINE1 PLOD2 COL3A1 CCN2
Column: 41598_2022_Article_18116.nxml--GENE

Paper: PMC9386017
